Gene lists read by software from the paper's tables and supplementary files (Rummagene). Names were converted to human gene symbols, whatever the organism studied; row order is not kept.

Genes (1017): CYB5A, TMSB10, ARRDC3, DSC3, NDRG2, TNFRSF12A, PCSK1N, INF2, TOMM20, XAGE3, CELSR1, DRAP1, EEF1A1, CREB3L4, HAPLN1, HLA-C, SLC38A1, TRPT1, SIVA1, DEK, PLS3, ASH2L, WIPI1, PRSS8, RAMP1, ZNF217, MTA1, PCMT1, ERRFI1, NDUFA11, STOM, FAM162A, TTYH1, KRT15, RPL18, CHLSN, ATP1B1, TSTD1, PEPD, MAGED2, SNX5, OSER1, GPRC5C, AKT1, KRT14, KRT86, SRRM2, EFNB2, MYBPC1, PFDN4, PLPBP, RAC3, SFT2D2, S100A2, ITPR2, SELENBP1, S100A13, MAP1LC3A, MT1X, ATP5MK, UBE2V2, PSMF1, AGR2, STAT3, TPM2, SCGB2A1, SCGB3A1, NFATC4, PDIA6, ZFP36L1, RAE1, HNRNPC, BEX3, KRT18, PIK3R1, DDHD2, GFUS, CHCHD2, CTNNB1, GATA2, PPDPF, CST3, SYNGR2, DCPH1, SET, UROS, CRIP2, NHERF2, TMEM121, SNORC, ROMO1, VKORC1, RGL2, SDR16C5, HNRNPA3, CAMK2B, SERPINB5, STUM, GTF2H2, TUBA1A, DCDC2, METTL26, SRARP, PPP1R1B, ELANE, RAB11FIP1, POMP, TUSC3, NFIB, IKZF2, B9D1, DBI, ANKRD50, TIMP1, HSPH1, AGR3, SERBP1, EDF1, PABPC1, EIF1, BTG1, AP3S1, ANXA9, DCXR, GALNT7, LRPAP1, ETFA, DUSP2, PBX1, SERPINE2, PKIB, NDUFB10, DLX5, MAP1LC3B, BASP1, NUPR1, TPM1, IK, IGFBP5, CXCL3, TFDP1, CKAP2, TXN, EPRS1, SERINC3, SERF2, GADD45A, CD59, ATP1B3, LTAP1, SQSTM1, NME3, TIMM17B, SPHK1, PPIC, IFITM3, VIM, RPS17, METRN, HSPD1, H1-2, SMAP1, CP, CNDP2, CKS2, CAVIN3, NFKBIA, PAXX, POLE3, CD320, BTBD6, LCN2, MAL2, NET1, ISLR, SYNGR1, CLIC1, CISD1, IRS2, GLS, PLEKHA2, EEF2, SH3GLB2, CLDN3, TCEA2, GLRX, SDCBP, SNRPE, XRCC5, CD81, GNG5, GRHPR, PEG10, ARPC1B, S100A16, XBP1, GTF3A, FKBP8, RPS6, CDH1, EMP3, GNB2, RPL23, TSPAN6, IER2, PLEKHF2, H2BC5, SFRP1, LAMA5, TM9SF3, MFGE8, CRLF1, GCSH, IGF2, CCDC34, RPL19, HNRNPF, MT-ND1, BSG, MRPL23, ID1, RPL8, A2M, S100B, RHOB, RSRC2, CTHRC1, CITED4, EID1, PCBP2, SPDEF, RND3, GOLGA7, GPR160, CPQ, NAA38, H2AZ1, HSPA1B, LSM7, RARRES1, GALNT6, TM9SF2, MDFI, ELN, MGMT, TGOLN2, SNRPG, CERS2, TMX2, LGALS3BP, HLA-B, TSPAN4, COL9A3, AMIGO2, MT-CYB, ACSS1, RPL13A, EN1, TOP1, S100P, KRT19, FAM174A, RARRES2, ITM2B, LPIN1, UQCRH, SREK1, NNMT, VDAC3, C1GALT1, EMP1, GSN, ZFP36, CYSTM1, COX17, NHLRC3, RPS13, BCAP31, ANXA6, GPX4, CAVIN1, TMEM176A, ARPC3, COL11A2, STC1, PRSS23, NUCB1, DEGS2, SNRNP200, HLA-A, PRELID3B, INTS1, KIF12, GABRP, F12, BHLHE41, PRDX1, HOXC10, PRPF6, TYMP, FOXC1, MFAP2, EVL, CFAP97, RABL6, EIF4EBP1, NAA20, EFEMP1, LSR, BCCIP, ATP6V1G1, KAT6B, RPL37, CXCR4, PPP4C, CBLN2, CLTA, LAGE3, NENF, PLOD1, TPT1, WASF2, GGH, DNAJC10, AARD, MUC2, HMGN1, NDUFA8, MAP2K2, TTC14, LCN12, UFM1, SLC25A37, TRIM29, NDUFB11, YWHAB, C9orf152, NUDT16L1, MT-ND3, CALD1, SHMT2, TESMIN, AQP5, GJA1, RPL7, EIF6, CYBA, GHITM, RPL11, CRABP2, CERS6, PPIB, LSM1, NELFCD, VDAC1, TUBA4A, CLU, GOLGB1, WWP2, NDUFV3, TSPO, PLPP5, TSPAN13, TM2D2, CAV2, ZNF511, RBMS1, CUL4A, EIF3G, FUS, ZC3H13, PHPT1, ZNF703, BIK, MYL9, RPL4, DECR1, BAMBI, RPL27A, NDUFB4, NME4, AKAP10, TPM4, SCCPDH, RPS8, PRRG4, PERP, LUC7L, SLC25A5, FDCSP, CDKN2A, MUC6, EFHD1, SLPI, KLF10, GRINA, CLIC3, LMNA, MRPL18, TMEM70, FTL, UQCRFS1, PSMB7, PTPN7, MACROH2A1, CHCHD7, RPLP2, CHPT1, TMEM59, CD46, KRT5, CTSA, SURF2, PIN4, COXFA4L2, HMGA1, OGA, MGP, NFKBIZ, ACTN4, HSPE1, TTC3, SFT2D1, RPL3, H2AC25, KDM5B, LY6D, CLTB, CHD6, LGALS7B, LGALS1, PIGP, SMCO4, ITM2C, KRT23, LGALS3, UQCR11, TRAPPC4, CAMK2N1, LYRM4, PABPN1, HSPG2, P4HB, RBP1, JTB, LMO4, ZFP36L2, RUSC1, CEP131, RAB25, ERGIC1, RXRA, ACADVL, CNFN, MOXD1, FOLR1, ERP44, TMEM141, P4HA1, DYNC2I1, MICALL2, SEC16A, CD24, TFF3, SH3BP5, FXYD5, JUNB, FASN, EIF3M, TMEM147, TUBB, SELENOM, COL6A1, TNNT1, NOP53, VPS29, TRIM2, SMIM19, TFF1, AHNAK2, NUCLEOLIN, CLEC11A, LFNG, CTSC, SCGB2A2, UBE2D2, IL32, ANP32E, GRN, ASS1, SYAP1, ATP5F1E, TFPT, NPM1, LAMP2, ATF3, TCEA1, RHOBTB3, VGLL4, RPL14, HM13, SMIM14, IGFBP3, FOS, PHGDH, ARLN, HERPUD1, RPL22, KRT16, GOLGA2, ATOX1, RPL7A, MCCC2, ANP32A, RAB22A, ARGLU1, PYCARD, DMKN, STX16, TTLL4, ANTKMT, SNRPC, TRIB1, HLA-E, PIERCE1, SRP9, COL2A1, ENO1, ANXA5, C1orf122, EIF3K, CETN2, COX4I1, RPL23A, UQCRQ, CSKMT, RPS27L, TMEM9, GOLM1, GUK1, MRPL24, PRDX4, SEC61B, BBLN, ABHD11, IRF9, TBCA, NR4A2, MIA, PEG3, TAGLN, EIF1AX, CCN2, REX1BD, DALRD3, COMP, COQ4, COL6A2, BLVRA, LRPPRC, PAK2, FGFR3, RPS12, ALDH2, HSP90AB1, RPS19, HINT1, SRP14, SKP1, BRF2, APP, UCP2, MGST1, SSNA1, DCAF10, RPL35, RPL12, RPS20, TUBA1B, SRM, DPM1, SPAG16, BRD3, PMVK, MRPL41, RTF2, RPLP1, C9orf78, PRDX5, DDIT4, ADM, FKBP1A, MORF4L2, MIMS2, EPN2, KREMEN2, YBX1, ANKRD36C, TFCP2L1, ARHGAP29, ENSA, ANKH, H2AJ, BANF1, HMGN3, DYNLL1, NPC2, ATP1A1, TRMT112, MBNL1, NDRG1, TCEAL3, H4C3, MRPL55, BTF3, PCMTD1, CXCL14, CST6, ARPC5L, ACTN1, PLAAT3, USP22, ING2, SCRG1, EIF2S2, ZNF467, CAPG, TIMP3, BAG4, ANXA1, WDR24, RPL5, NACA, CAPS, CXADR, HSPA9, CTSD, KLF5, CCDC80, EPO, MT-CO1, TAF7, GCNT2, NFIX, TBC1D9, SDC2, ARF1, PHLDA1, TMBIM4, OCLN, MRPS34, DPM2, LAPTM4B, PDCD5, CHI3L1, YIPF2, CCN1, STARD10, MSLN, PNMT, NVL, MALL, RTN4, VAMP8, RIPK2, SMIM29, IMPA2, S100A1, KCNK15, EIF4E, RMND1, SLC2A1, RAB14, EMP2, LSM5, SGCE, MLPH, RPL28, FABP5, MT-ND2, NPB, NDUFA13, PBDC1, UPF3A, SLC2A4RG, FSCN1, SNRPD1, ANXA2, MGST2, BST2, PGK1, LRATD2, NUPR2, SCAND1, GADD45GIP1, JUN, BGN, CRACR2B, COL9A2, HMGB1, GATA3, GALNT12, PRPSAP1, SERTAD1, REXO2, GLO1, RNF181, MARCKS, S100A8, COX8A, CEBPD, MMP7, DNAJA4, RPL26, CCT3, UBA52, HAGHL, C20orf204, TXNL4A, ADAR, PLAC9, ACAN, GPC3, CYRIB, KDELR1, INTS6, GADD45B, STK24, LUC7L3, IGFBP7, RPL36, MMP24OS, CHCHD10, PPP1R35, NSD3, GNAS, H4C8, PARP1, ERBB3, C1orf35, FBP1, MUC1, DNALI1, TUBB4B, BOD1L1, TMBIM6, HNRNPD, SNAI2, S100A14, CA2, RASSF7, FBL, DUSP1, RNF145, GOLGA8A, S100A10, FOXA1, YBX3, LARP6, COX6B1, SYT1, SOX9, EEF1B2, CXCL2, FGFR4, COTL1, SAT1, SAA1, NR4A1, AGPAT2, TULP4, MALRD1, ATP5MC2, POLR2H, SMIM22, CD109, CLDN7, KRT8, ARF6, KLF6, LDHB, TXNIP, NHP2, FN1, TMEM176B, S100A6, RPS16, NDUFB7, HNRNPK, TACSTD2, LITAF, CFD, MICOS13, SRSF6, TMEM45A, GSTP1, ARRDC1, OAT, KRTCAP2, RABAC1, PLD3, FAM3B, ID4, EHMT1, RAB5IF, ATP6AP1, UBE2I, HACD3, DUSP23, OGFRL1, CENPX, SOX18, RALY, TM4SF1, CHI3L2, PPP1R14B, SOCS3, DYNC2I2, VAMP2, COMMD6, FNBP1L, NMB, DSC2, PPP1R15A, CNN3, KRT17, IFI27, LRRC26, FBXO32, MTIF3, TENT5A, B2M, TRAM1, TMEM150C, RRBP1, GLUL, KCTD3, TRIM44, BIRC3, S100A4, MZB1, CNTNAP2, FBXO2, COPZ1, CD63, PRPF3, DHRS3, WFDC2, CRABP1, ANGPT1, EXOSC3, CEBPB, ZDHHC12, VSTM2A, RPL27, HNRNPA2B1, APMAP, EPCAM, ACADSB, PNCK, RPS5, CRIP1, SEPTIN9, SLC4A1AP, EEF1G, ANGPTL4, NADSYN1, CXXC5, GSE1, SFN, ADIRF, SLC34A3, UBE2N, PTMA, SYT8, CDC42SE1, SPTSSB, SPINT2, GABARAPL2, RALGPS2, ID2, S100A7, RCN3, H3-3A, BMPR1B, N4BP2L2, DUSP5, MT1E, PSME2, MT-ND6, PRKDC, ELP2, SERPINH1, TFAP2C, RPS9, CMYA5, RPS28, MAZ, DNAJC19, BTG3, FRZB, ARPC5, RPL18A, SH3BGRL3, CA9, ANP32B, CALU, SSBP1, ITGB8, HSBP1L1, CSTB, CRYAB, ELOB, COPZ2, NANS, PNN, ACOX2, ANKRD30A, PHF11, GPT, ERGIC3, CTXN1, MYDGF, RPLP0, FOSB, PNISR, RAD23B, FABP7, H2BC21, BLOC1S1, TCEA3, SP110, RCN1, EIF5B, IFRD1, DYNLT1, SCGB1D2, NPW, APOD, ESR1, APOE, ADRM1, TPM3, PRR13, RPS18, RSL24D1, RNF187, RET, TSNAX, NPDC1, TMEM123, XRN2, DYNLRB1, PDLIM5, CSTF1, SELENOH, CHD9, SF3B6, SNRPN, PTGES3, SNCG, MED4, RPS11, GABARAP, RPL17, YPEL3, RPL13, RASGRP2, CSNK2B, ANKRD37, CHD1, PALLD, HILPDA, NUCKS1, TNFAIP2, ERLIN2, DSTN, PA2G4, RNF183, PSMB1, MAML2, ARHGDIB, PYGB, PGAM1, LEO1, NUCB2, CD44, ADNP, BEX4, CCDC88A, MYC, YWHAH, PRRC2B, KLK6, PFDN6, RNASEH2C, CFL1, RPS10, WWP1, PCBP1, PRSS21, NDUFA2, STIP1, SOD2, COXFA4L3, IKBKB, TLE4, BSPRY, NSFL1C, HSP90AA1, ARL4A, ASPH, SNRPF, PON2, BNIP3, TMEM11, SLC39A6
Column: jci-134-164227-s198.xlsx-HCI011_MULTI-gene

Genes (725): CHMP2A, MT-ND3, SEPTIN9, ADIRF, ID4, FN1, COMP, CYC1, CAPS, WFDC2, ASF1A, RPL35A, MEA1, HINT1, RAB25, CTSD, CIRBP, RPF2, GADD45G, CHCHD10, SRSF9, MEF2A, ANGPTL4, RAB4A, RCAN1, RPL36, CCT5, HLA-C, TRMT112, ELOB, TFF1, KRT16, HSP90B1, PRDX6, A2M, GTF2A2, NPW, AUP1, SVIP, MT-ND4L, MFAP2, CCDC107, PRSS23, BID, GATA3, NAA20, KRT8, ISG15, RPLP1, HMGN1, H2AJ, POLR2F, RPS27L, MRPL57, DNAJC15, NHP2, GUK1, TMEM45A, MT-CO1, MRPL13, CKMT1A, CD151, RAB9A, RRP7A, NTMT1, PTTG1, RBM18, MMP7, DUSP2, DYNLT1, NDUFB11, IER5, IFI27, WSB1, TSPYL1, ATP5PD, ZKSCAN1, NDUFA7, SERP1, NDUFA6, SET, KRT18, POLR2K, COL9A2, SAA1, HSPA8, ELANE, BRD2, TNFSF10, MDK, UPK3BL1, ANGPT1, FTH1, EEF1E1, HLA-E, HLA-DQB1, CXCL14, NDUFV2, NSFL1C, RPS26, EPCAM, POLR1D, TMEM14C, LGALS3BP, TMED10, S100A2, CRLF1, CTHRC1, EIF3K, RPL36A, RPL35, TIMM13, YWHAH, CSTB, KLK5, COL11A2, AGR2, PLAAT4, GTF3A, OFD1, ID3, ELF3, JUNB, IFI27L2, SIX3, BPNT2, RPS17, BANF1, GHITM, ANXA1, RRBP1, NDUFB1, TYMP, NDUFA11, KRT14, HSPA1A, NDUFB7, FNBP1L, EEF2, SSR4, CPQ, TFAP2A, MESP1, GTF3C6, NUCKS1, HSPD1, CDKAL1, ITM2B, DCDC2, ROPN1B, IRF1, SGCE, UBL5, BAMBI, TECR, RTL8C, PHF5A, CSKMT, PRXL2A, IGFBP2, CTSC, HLA-B, RB1CC1, RAET1L, S100P, ST14, UBXN4, RPLP0, AIF1L, TMEM14B, CALM1, TATDN1, MT-CYB, UQCR11, KRT19, CLDN3, DNPH1, HSPH1, CRABP1, TUBB2A, RPL22, LAMP1, ILF2, NOP53, CNIH4, UQCRH, MT-ATP8, COXFA4L3, TFDP1, TMEM132A, CANX, SSR1, MIA, H2AC6, BHLHE41, KLK7, DSTN, RPS12, NPB, TSPO, RBP7, TMEM205, COPZ2, AREG, APOE, PCMTD1, NDUFB4, RARRES1, CBR1, FBXO32, ATF4, PUF60, BSG, PIGP, MYO6, NAPRT, PMP22, DYNC2I2, GPRC5A, CXCL3, CD24, JUN, CCND1, HILPDA, BOLA2-SMG1P6, LGALS7B, GSTP1, GGH, APIP, ELN, RPL26, CD63, NME4, CACYBP, KTN1, FOSB, ATP6V1G1, PFN2, ACTB, ARL6IP5, PARP1, TACSTD2, MTCH1, COL9A3, TCEA1, MTHFD2, PDCD6, CXCL2, HBS1L, MRPL15, PSMB7, ALDH1A3, STAT3, SLC39A4, TRPS1, PSMA2, PCSK1N, SOCS3, SEM1, MGP, SERTAD1, PFN1, CST6, ANXA3, CSTA, IER2, PDCD4, GLO1, MT1E, CENPW, LDHA, STARD10, SF3B6, MRPL14, BST2, KRT10, COX14, PPA1, TNFAIP2, IRX3, KRT5, P4HA1, TPM4, SMIM19, FABP5, ENSA, PPP1R15A, APOD, EIF5AL1, NUDT5, HGSNAT, AHNAK, BSPRY, CCDC80, IFI27L1, GPX4, RNASET2, RACK1, AGR3, TIMP3, PHF14, CALB2, S100A7, NOP10, HMGB1, DDT, SF3B5, COL2A1, FKBP1A, ATP5IF1, FSCN1, ATP6V1C2, CCN2, SCGB1D2, MAP7, TM4SF1, IFI6, ZFP36, CDKN2A, ACAN, RNF19A, NFIB, RPS14, EIF2A, PCBD1, ART3, NR4A1, ISLR, PDZK1IP1, DDX21, PRSS8, SH3BGRL, RPL7A, CRIP1, SERPINA5, EBPL, VGLL1, TXN, SLC4A1AP, SDC1, KRT7, CXCL16, XRN2, SERBP1, DBI, FXYD3, PABPC1, ELF5, ROPN1, C1orf35, KMT2E, CALML5, GSN, IGFBP3, LAMP2, ACTN1, ST13, TNNT1, VDAC2, MT-ATP6, LCN2, TPM2, TINCR, RBCK1, NDUFA1, SSR3, CD44, MIDN, BHLHE40, C8orf33, ARF5, NFKBIA, GOLGA7, ATP6V0B, CXCR4, RANBP1, ABRACL, S100A4, SREBF2, EIF3D, VEGFA, IGFBP5, ERRFI1, LMO4, S100A9, LARP6, ZFP36L2, BTG2, CTNNB1, NAA38, ITM2C, ANP32E, BGN, MACROH2A1, SSBP1, GPAA1, PKIB, LTAP1, ARHGAP18, H1-0, HSPA1B, ARPC5, CSRP2, INTS6, BIRC3, POLR2J, FCGRT, FOLR1, DSC3, TMSB10, FIP1L1, GLS, MYBPC1, HERPUD1, SDC4, SMIM26, CENPF, CD59, UBE2L3, SDCBP2, TIMP1, GADD45B, SNRPN, TFCP2L1, PERP, MT-ND5, ACTR3B, RND3, SELENOM, COMMD6, ANXA2, TRAM1, LGALS3, ACAT2, SLC6A14, RWDD1, AQP5, MTUS1, SNU13, BBLN, HDGF, DSP, SDC2, SNRPD1, UBC, RNF187, VPS28, FRZB, MT1X, NR4A2, SCRG1, PSMG4, XRCC6, PNRC1, CCDC34, ARF1, FOS, COX6C, BTG1, SNRPD3, ATP5PO, BNIP3, NONO, EGFL7, CDC42EP1, EBP, RABL6, SLC25A37, NT5C, MRPL55, PLAAT3, WWP2, FHL2, CD9, SOX11, RAB2A, RAMP1, PTMA, BUD23, CP, KRT81, PCCA, ZNHIT1, RPL24, CCDC88A, MT-CO3, COMTD1, CHI3L1, PIN4, BCLAF1, PON2, KAT6A, SNRPB, GCNT2, SLC39A6, IER3, MOXD1, PDE7A, ENO1, KLK6, RTL8A, CRYAB, CYBA, DDAH2, STMN1, IFITM3, PSME1, SNAI2, FBXO2, FDPS, SYNGR1, RPL37, ATP1B3, ARPC5L, PLAC9, PRKDC, GGCT, IL32, GCHFR, NPM1, LEMD1, GTF3C5, GPNMB, GABARAP, PLP2, CDC42EP4, PAPOLA, CCNG1, CCT6A, ARRDC3, DYNLRB1, RAD23B, S100A10, LY6E, SOX9, ANKH, NDUFS4, DUSP1, SLC2A1, PYDC1, SDR16C5, NPDC1, RPL32, UQCRQ, MAL2, RBX1, RGS2, PPFIBP1, AARD, TMBIM4, TMSB4X, KDELR3, DEK, CEBPB, FBLN1, H3-3A, HNRNPA2B1, FTL, CHCHD7, POLE3, HSP90AA1, ASPH, RPS20, SELENBP1, FAM107A, PRDX4, THBS1, FNTA, HSP90AB1, RGS10, CLU, PEPD, RBMS1, AZGP1, DSG2, TMEM70, CCNC, VIM, FGGY, TUBA1A, PSMF1, RIPK2, TPD52L1, SPTSSA, PAXX, C5orf46, SYNCRIP, COL6A2, NINJ1, CKB, TMPRSS3, ID1, HDAC2, H2BC5, RHOBTB3, DCBLD1, SNRPE, EIF1, NHERF2, SLC16A3, POLR2L, EFEMP1, UBE2V2, H3-3B, ADM, CEBPD, RNASE1, TRABD, SEC61G, RPS3A, CCT4, SMS, TMEM40, SDCBP, YBX3, PRP4K, HLA-A, SCPEP1, SAP18, NDUFC2, RPL17, MPZL2, MAP1LC3A, VDAC1, MT-ND6, PEG10, RCN3, EMP3, OAZ1, LAMTOR4, HADH, OSR2, MYL12A, TPT1, MARCKSL1, CLDN7, GNG4, PFDN5, TOB1, AGPAT2, CD82, PYGB, IL6ST, TSPAN4, HAPLN1, COX7C, HSPB1, CDK2AP1, MALL, CMPK1, MYH9, COX6A1, CD81, KIFC2, RPL12, MRPS10, APP, ZFP36L1, ATP5MC2, GFUS, PAM, CST3, SNORC, COXFA4L2, ZNF22, TLE5, WFDC1, PIK3R1, HNRNPH3, LY6D, MARCKS, ZBTB10, OGFRL1, SLC52A2, SCGB2A2, CHI3L2, RAD21, SERPINA1, MDH1, CLEC11A, CA9, SOD2, SELENOH, ATP1B1, TLE4, HEXIM1, H1-2, MFGE8, S100A11, NBDY, ZG16B, CFD, RPL21, LGALS1, NNMT, AKAP9, TOMM20, SQLE, RERG, AP2S1, TMEM123, NDRG2, FXYD6, TFF3, SNRPB2, SAT1, HEBP2, RNF150, RRP1, FDCSP, NCOA7, UCHL3, CTSV, SFRP1, IGFBP7, HSPG2, YBX1, TPM3, CAPN2, B2M, TUBB6, LYRM4, H2AZ1, YWHAQ, EID1
Column: jci-134-164227-s198.xlsx-HCI001_MULTI-gene

Genes (1023): OGFRL1, NUPR1, RPS20, NME4, AGR2, LMAN2, MYL12B, UBL5, HSPA6, NDUFB5, RGS10, VGLL4, ZKSCAN1, CMC1, ECI2, MUCL1, CXADR, ZDHHC12, SLIRP, NET1, RTN4, VPS25, SCGB2A2, TCEAL4, KRT5, PSMG4, CAV2, CDC50A, PMAIP1, UBA52, STMP1, ATP1B1, PHLDA1, LAPTM4B, HEBP2, RNF145, SLBP, ETHE1, ZFP36L2, CKMT1B, RCN1, RNF150, HMGN1, NME3, AMZ2, ANKH, IQGAP1, RPL5, RBP7, KLK7, MSLN, SYNGR2, HSPE1, NME1, NDRG1, ODF2L, TRIAP1, PKIB, NDUFB10, IFI27, UPF2, CCT7, MTA1, BHLHE40, VIM, BST2, IFITM3, SRSF9, NDUFAB1, TGFBR3L, EIF5AL1, PEG10, ADIRF, BZW2, CLDN4, SDHA, TENT5A, RPS19, CRABP2, CALML5, RPS26, SERBP1, VPS29, BORCS7, SLC25A3, COPS5, SOD2, ARL4A, S100A11, KDELR2, CAV1, PPP1R15A, LMNA, NMRAL1, MRPL27, COA3, CLDN7, GPAA1, FUS, HLA-A, SYNE4, SLC39A3, MGST1, EFNA5, NPW, SELENOW, ATP5PD, AP3S1, SCGB3A1, MT-ATP6, MT1E, MYL9, REX1BD, COX7C, MRPL52, ATP6AP2, PIN1, MBNL1, EIF3M, PYGB, HNRNPL, S100A4, KMT2E, PPIB, CTBP1, NDUFC2, FCGRT, ARF5, CD24, TMEM123, NDRG2, AGR3, HSPB8, OAZ1, LGALS3, MCTS1, CP, OFD1, RHOV, UQCC2, SPCS1, DSC3, SMIM22, GDF15, COA1, TPT1, RBCK1, RPL12, PFDN2, NAT1, RERG, KRT14, TIMM8B, C8orf33, DEK, IDH2, EBAG9, DLX5, KDM5B, PRELID1, INTS6, H2AC8, MRPL54, FOSB, NDUFA3, CALD1, GSTP1, SLC16A3, KLF6, NFKBIA, RPL34, S100A10, SOX9, CMSS1, CHCHD2, PDHB, LAMTOR5, COPRS, COPE, LY6E, ID1, CEBPD, MRPL47, JUNB, CST3, CENPX, CCDC85B, TBCA, EIF3D, ARPC5L, RPL27A, TNFSF10, NDUFB8, PLAAT3, DNAJB6, MGP, ATP1A1, OST4, BARX2, CLIC3, DCTN3, ACTN4, HOOK2, NPM1, CCDC25, ATP5MK, TSC22D1, DST, PSMA2, PRDX6, MRPL33, ARPC3, ANP32E, MMP7, CHI3L1, EMC10, LAMTOR2, LPIN1, CCDC47, ZNF706, MLEC, LSM4, MICOS10, TUBB4B, TMSB4X, DDRGK1, NFIB, ERP29, ANXA3, ABRACL, MRPS21, ORMDL2, RPS27L, CLDN3, GSTM3, POLE4, HSD17B10, TACSTD2, NDUFA7, CPQ, NDUFB7, GADD45GIP1, EPHX1, MRPS7, NDUFA2, PMVK, RSBN1L, EIF3A, RACK1, RND3, MYDGF, ATP6V1F, OBP2B, MRPL12, EHF, ELF5, ELP5, JMJD1C, PLAAT4, MPZL1, RPL8, MYL12A, RMND1, APRT, CCDC124, DPM2, PFKP, BNIP2, PNPO, GHITM, CLPP, WDR1, PXMP4, TSTD1, OCIAD2, RAN, SQSTM1, SDHC, COX5A, APLP2, ZNF292, LEPROTL1, IRF2BP2, FOS, LDHB, SLC39A11, RHOA, ZDHHC24, ILF2, REEP5, POLR2K, WTAP, ATP5F1B, RPL30, IGFBP3, SUDS3, C5orf46, ANXA2, CLU, HDAC2, RPL22L1, SERPINB5, MRPL58, CISD3, HNRNPH3, CCDC34, RTL8C, SERPINE2, MICOS13, PFN1, MFGE8, NR2F6, H2AZ1, COMMD2, HSPA1B, GSPT1, ITGB4, POLR3K, AQP3, CD109, ISCU, FIP1L1, HSPA1A, ANXA1, S100P, COPS9, COL6A1, UQCRFS1, RTN2, RPLP2, SETD5, DCPH1, GK5, TPI1, CD82, AKR7A3, SNF8, HLA-E, SLC39A4, BOLA3, UQCC6, DENR, CYBA, MRPS6, ATF6B, GPM6B, ARRDC3, NBDY, PLS3, LAMP2, FN1, NDUFA12, RPL22, HSP90AB1, GUK1, H3-3B, TAF7, DECR1, ARL1, HERPUD1, TFPT, TMEM160, BAG1, SLC35B1, MRPS15, OPTN, UQCR10, B2M, GOPC, COX11, PCDHB9, TMA7, BLVRA, ATP5PF, FABP5, NDUFB9, PSMF1, CETN2, CHI3L2, CCDC14, KRT8, S100A6, SH3BGRL, LMO4, DDIT4, CDK6, MDK, MAML2, BTG1, CD59, ARL6IP1, CDC42EP1, SOD1, CTSC, NPEPPS, SNU13, TMEM141, STUB1, ATP5MC1, ENY2, SFRP1, DDT, IER2, PAIP2, TMED2, FXYD5, GLO1, SPINT1, STAT3, ADM, MYBPC1, RAP2B, HP1BP3, TOMM5, MTUS1, S100A1, DHX36, AIFM1, IFI6, MZB1, PHF14, CYSTM1, RPS6, LRRC26, PRDX2, ACP1, WSB1, PRDX3, CD81, TMEM219, CA2, GGCT, CKB, KRT19, C17orf58, NDUFA8, ASH1L, ANXA5, ENO1, CLTC, ACTA1, ANKRD36C, GADD45B, GDI2, BLOC1S1, PDZK1IP1, EIF3H, GPNMB, PIGT, CRYAB, UQCRQ, TRAPPC2L, SNRPC, IRS2, CXCL14, VBP1, YBX3, KLHDC7B, PBK, GID8, S100B, ELOB, TMED3, NPDC1, DCTPP1, HNRNPU, TNFAIP2, BIRC3, ATP6V0B, RAC1, EGR1, PABPC4, ERLEC1, ALG3, MDH1, CGA, UBE2L3, ENHO, HNRNPH1, COX7B, SFN, NHERF1, NDUFA13, SMIM7, TIMP1, HINT1, FKBP1A, DAAM1, ARL6IP5, LSM7, BHLHE41, ANXA11, CHCHD10, TTYH1, PPIG, GPX1, MAGEA8, PYCARD, MIEN1, SOX4, SDCBP2, LLPH, LSM3, PHB1, CNN3, TRA2A, MIMS2, SLURP1, TMED10, BLVRB, MRPL34, H1-2, RNF181, GAMT, DCDC2, RPS8, SSBP1, PRRG4, PLSCR1, COX17, PSMB8, ZNF428, SNRPD2, APP, ELOC, PSMB7, EFNA1, RPL41, DRAP1, UBE2N, CAST, EPS8, PBX1, TMEM147, CD9, ANKRD37, SPATS2L, SNRNP25, PRR15L, FKBP8, PERP, SLC33A2, CXCL1, SH3BP2, TIMM17B, U2SURP, SKA2, SYT8, MAGED2, TMEM208, MT-CYB, MRPL28, XRN2, INTS1, TRIM56, FBXO32, PTP4A2, EMP2, EEF1D, SEPHS2, MALL, PTPRK, BRI3, VEGFA, ARPC1B, C19orf53, AMD1, LGALS3BP, DEPP1, TPM1, PSMA7, MDH2, AP1M2, HAGH, SYT5, SKP1, COX6C, BACE2, MCRIP2, TNNT1, PPP1CA, ALDH2, FAM177A1, ERO1A, PTMA, MTLN, RPS10, PARK7, SCGB1D2, FBP1, TTC36, RPL13, ISYNA1, ACAT1, COX6A1, SCOC, SNRPG, LAPTM4A, WASF2, ARGLU1, POLR2L, RBP1, ZFP36, RPN2, PSMA4, KRT16, PAXX, POLR2G, LSM5, S100A2, ARID4B, KRT17, KRT23, NAA38, TAX1BP3, GABRP, EI24, CRIP1, SCRG1, TAGLN, CEBPB, RPS29, JOSD2, RPS6KB2, PPA2, LAGE3, HLA-B, ODAD3, UQCRC1, SEC62, LY6K, CUTA, IFI27L2, CSTB, SCD, WFDC2, ASPH, SDC4, PPP1R14B, PSMD12, RSF1, IL32, CRABP1, TBCB, IRF1, PEBP1, HMGN5, TUFM, FDCSP, COL6A2, PYDC1, CCND1, SRI, SLC25A39, GATM, C1orf122, KRT15, ZNF827, SELENOH, AARD, CSNK2A1, NDUFB6, FSCN1, SNRPF, EIF3I, MORF4L2, NHP2, MYL6, SRP54, TUBA1A, NDUFAF3, SLPI, ENSA, SDCBP, PNISR, DCBLD1, PPDPF, RPS3, SMCO4, WDR45, COX7A2, NAXE, TMBIM4, TFCP2L1, PKM, KRT81, THRSP, MAF1, CPE, ECHS1, KRT7, OCEL1, RABAC1, LCN2, DNAJC19, PHGDH, GLS, DSG2, TTLL4, MRPS34, NUDT16L1, SLC39A6, ECM1, CDH1, CXCL16, PRSS23, GAPDH, RPL21, HLA-C, ARID5B, ZNF423, ATP1B3, DNAJA1, TMEM45A, IARS2, MRPL14, RPL4, MIF, SON, CSRP1, SAA1, ITGB8, CBX3, ARHGDIA, PPP4C, NDUFA5, TM9SF2, FKBP4, POLR1D, RPL28, TFF3, MZT2B, RBMS1, ZFP36L1, RCAN1, PRDX4, DHRS2, NDUFB2, MRPL13, KCNK15, HIGD1A, JUP, SELENOP, KLF5, PRDX5, DDX18, MPHOSPH8, LSR, MRPL41, NASP, RPL11, AKAP9, PSMA5, TPD52L1, VPS28, ATP5PO, TNRC6B, SARAF, NDUFAF6, SF1, HNRNPA1, SLC25A37, SEC11C, AP2S1, CIAO2A, ATF3, RPS15A, TXNL4A, KLK5, RPLP0, ETV6, RSRC1, HES1, PCNP, MCRIP1, HMG20B, PCMTD1, RPL38, MT1G, GNG5, DNAJC15, RPL10, NFIX, KRT6B, PSMD8, CYC1, KLK6, UQCRB, RARRES1, CKS2, YBX1, MARCKS, SPDEF, ZRANB2, ANTKMT, NIT2, YWHAZ, PRRC2C, SFT2D2, HMGB2, CYB5A, FNBP1L, CFL1, ATP6V1G1, NANS, RNF19A, YY1, PDCD6, MRPS23, PIK3R1, TFF1, N4BP2L2, LYPLA1, BCAM, GNAS, BID, RBMX, STARD10, PET100, CD44, TRMT112, TLE4, PSMC5, RAB18, TAPBP, IFRD1, ARID1B, MYO6, RIPK2, TAF1D, APOD, DSP, FUNDC2, NENF, TXN, JUN, COX6B1, NSFL1C, ARL6IP4, NDUFV3, CSTF3, RSRP1, SRSF5, MCL1, EEF1A1, NDUFS6, TYMP, SERF2, ISOC2, SDC2, COX8A, CXCR4, EIF1, OLFM4, NUCB2, MRPS33, PUF60, SLC4A1AP, TMSB10, SERPINH1, CITED2, COXFA4L3, TRIM2, SH3BGRL3, GJA1, DSC2, MYC, HSPB1, KDM5A, ATOX1, KGD4, PMEPA1, CCNL1, COXFA4, DUSP1, ATP6AP1, ARL4C, NDUFB1, DDX17, CXCL2, SIAH2, PTTG1, KTN1, DMKN, CKMT1A, PTPRF, SHARPIN, ELF3, ROMO1, PHLDA3, SPAG16, PSENEN, NSA2, RWDD1, PGK1, IER3, ANAPC11, DERL1, CHMP3, RAMP1, SH3BP5, MT1X, PDK2, TEX264, TKT, CSNK1A1, UQCC3, DDX21, TIMM13, RPL37, RPL29, CXCL3, SRD5A3, BABAM1, ALKBH7, ANKRD30A, SSNA1, SEC61B, CAPG, CAVIN1, BRD2, ATP5F1E, ECH1, SURF1, DCXR, TRIM29, PSMD2, TMEM205, STOML2, EDF1, CDKN2A, RPL26, AHNAK2, AREG, NDUFA11, ATP5F1A, TSR3, NDUFB4, FHL2, SF3B5, PSMB3, SMC4, EEF1G, VCP, BIRC5, CHPT1, TECR, HADHB, GABARAP, UQCR11, DAD1, AURKAIP1, PNRC1, SMIM30, NICOL1, MIA, RPL14, RBM3, CRACR2B, GPX4, COX5B, DUSP23, ATP5MJ, EN1, RHOC, CAPN1, TM4SF1, TCEAL3, EIF5A, SSR4, SAT1, CHMP5, HSPD1, GCNT2, CPNE3, CMBL, SRSF3, PSMB5, CDK5, TUBA1B, TPD52, GET3, RPS17, RPSA, TMBIM6, NDUFS8, C19orf33, FOLR1, NDUFB11, EMP1, SLC6A14, RPL17, ACTN1, NCK1, FXYD3, TCF7L2, CD63, ASAH1, EXOSC4, PYCR1, COX14, G6PC3, CRIP2, CCDC167, PRR13, CALM3, CIMAP1B, COX4I1, CAP1, BCAP31, RBM39, DBI, VGLL1, HSPA8, SRP9, IER3IP1, ASS1, FDXR, SERPINI1, NDUFAF8, MAPT, VAMP8, HMGN2
Column: jci-134-164227-s198.xlsx-H5097_MULTI-gene

Genes (840): MRPS30, SPG21, SRSF9, MOB4, ILF2, RPL17, NDUFC2, IFI27, AARD, NDUFB7, RGS10, DYNLRB1, APLP2, PCBP1, CALM2, CLPSL1, CREG1, PSMF1, HSPA5, ABI2, HDAC2, CLK1, RPL26, CD82, TSPYL1, RPL18A, CFL1, DSP, SYNM, TPI1, PRSS23, RPS9, RACK1, SSR3, RPL36A, HSPA1B, MAP3K13, CD47, RPL39, MAL2, COX7C, SVIP, ANKRD36C, RAN, UBE2I, RCN1, CSKMT, TPM2, CITED4, SFN, SPINT1, CNN3, LAPTM4A, MUC15, XBP1, SYPL1, B2M, NICOL1, MYH14, IER3, MCL1, AHI1, CKLF, MMP7, SLIRP, PFN1, MGMT, BTG1, RPL29, GABRP, OLFM4, RPL32, NR4A1, NUCB2, LGALS3BP, RPS14, NFIB, IFI6, CD81, UGP2, CSTF3, BCLAF1, RPL12, SPHK1, CD24, SF1, SMAP1, IGFBP2, LRRC59, PLS3, POLR2E, IDH3B, MYL9, EIF1, KLF4, SOX4, MGST1, MRPL42, RPS5, SDHC, SAA1, POMP, RPL37A, GCNT2, ABHD14B, RAMP1, PYCARD, PSMD7, PDCD10, YIF1A, EIF4G2, DGCR6L, SNX3, RPL9, SRSF5, PTGES3, SERP1, AGR3, NOP53, MGST3, FTH1, DDAH2, TFG, LRPAP1, ARPP19, TRMT112, IER3IP1, SEPTIN7, SF3B5, SCAF11, CNBP, ARPC5, PPP2R1A, FKBP11, LIMS1, S100A14, P4HB, NPC2, OCIAD2, STAC2, TRIM29, REX1BD, FAM114A1, RPS15A, RBM39, MT-ND4, LSM5, ATP6V1G1, LCN2, CRIP2, IFITM3, METAP2, SCGB1D2, RAD23B, CD9, IRF2BP2, SUGT1, SPCS2, MARCKS, PRDX1, DAD1, PPIA, OGFRL1, DDT, TPT1, ZCRB1, TMBIM6, INTS1, SCCPDH, UBC, SYF2, TXNIP, GMDS, SMIM22, EIF2S2, TSPAN13, CD63, BLVRA, TXNL1, ZNF428, ANXA5, NUDT14, GGCT, PRSS21, LURAP1L, TAGLN, RALBP1, LMO4, FTL, CLU, PPP1CA, TFF1, ACYP1, NAA20, ARL1, KPNB1, CEBPB, CRABP2, NPW, CCDC34, UBXN1, TMEM64, C18orf32, ISCU, ACAT2, NDUFS2, RSF1, HAX1, ATP5F1C, RAB11FIP1, BHLHE41, SPATS2L, ARL6IP5, ROPN1, REEP3, TAX1BP1, LY6K, MTUS1, CP, SNRPB2, SVIL, RPL11, EIF2A, TMEM14A, CALML5, RPS3, BUD31, SERPINE2, NUCKS1, MYC, PSMB6, RTN4, MT1E, PMAIP1, ALDH9A1, LRRFIP1, RPS11, KRT16, PRDX2, S100A2, NHERF2, KRT81, CCNL1, MAP1LC3A, SNRPB, COXFA4L3, ANXA2, CFD, ATP5MC2, CAPG, PAXX, PDE4DIP, FXYD3, PLAAT4, ETFB, TCP1, RIPK2, SNRPD1, GLS, TMEM61, ACTB, RPL24, NINJ1, ZNF24, ANKRD30A, NHERF1, BLOC1S1, ZBTB7A, SMIM14, UBE2S, DUSP1, MLF2, RRS1, HSBP1, DBI, PDIA3, KLK5, TMEM223, HACD3, NSFL1C, PPP1R15A, CST6, MT-ND3, ERP29, PPIG, MT-CYB, PKIB, H2AC8, STRAP, ACTA2, GLUL, AUP1, SET, SUMO2, MLEC, RWDD1, RPL3, DAZAP2, SELENOM, LMNA, CST3, SH3BP2, FNBP1L, CAPS, MT2A, N4BP2L2, RAB5C, IER5, EIF5AL1, PLOD2, TRAPPC1, COPZ1, TRIB1, UQCC5, SLC35B1, EIF3K, DDR1, RSRC2, ZNF706, S100A7, RPS3A, HDDC2, MRPS7, ATP5PD, CD14, SRSF7, DCDC2, DLX5, SF3B6, TPD52L1, ZFP36, TNFAIP2, FIP1L1, PRPSAP1, RPL31, PGAM1, ASAH1, SIAH2, LGALS3, LAMTOR1, RNF145, EPCAM, EIF3E, SF3B2, AIG1, PNN, SLC25A3, CAMP, SLC27A5, ERO1A, DSTN, BRK1, RAC1, CCDC124, BLVRB, ABRACL, PSAP, RPL38, CD46, RNF181, RPS13, SDC4, PERP, PRRG4, SRM, RPS7, MIA, SPINT2, PSME2, ATP5F1A, VIM, GSDMD, UBAC1, AHNAK, PSMB5, PRKAR1A, HDLBP, AHNAK2, FSCN1, RPS19BP1, LMAN1, MBNL1, WBP11, UGCG, ADAR, TYMP, CAPZA2, RBP7, FBXO32, CKMT1A, SORBS2, INTS6, UFD1, KRT5, ZNF703, SLC39A6, RPS2, TUBA1A, RPL35, ALDOA, SAR1A, CALR, HSPB1, SELENBP1, BZW1, NDUFS4, ATP6AP2, MUCL1, COX20, MRPL41, ANXA7, ACTN4, TMBIM4, MUC1, RPL10, SMCO4, RPS18, PSMA2, ACTG1, RAB1A, TRIM56, SLC3A2, JPT1, MPC2, NSD3, RPS16, APOE, S100A16, SCD, BRD2, PABPN1, OSGIN2, GTF3C6, TPM1, MED10, NQO1, RPS8, EID1, GPX1, TOB1, ATP5F1E, ARL6IP4, MRFAP1, NDUFV3, AHSA1, CRYAB, TIMM10, GPRC5A, TIMM13, FOSB, IER2, SYNGR2, UFM1, EEF1B2, MYL12A, WTAP, PNPLA2, SCGB3A1, NIPBL, ADRM1, MT-ATP8, MT-ND1, MICOS13, ZNF827, BTF3, POLR2I, SAP30BP, SUB1, ADIRF, PLPP5, EIF1AX, PPP1R1B, SQSTM1, CRIP1, FDPS, IGFBP3, YBX3, EI24, AKAP9, PDCD5, COX7B, GATA3, PRRC2C, PCDHB9, LSM7, TMA7, RAB7A, CCT5, LDHB, RPS20, PKM, HNRNPK, KLK7, DDIT3, PRDX4, HMGB1, FAM177A1, MTIF3, OAT, RNF150, S100B, FUT2, VDAC2, JTB, KDM5B, PRELID3B, LSM1, HADH, C5orf46, CA2, MDK, LALBA, EIF4A2, AGR2, STARD10, NDUFB1, EGR1, S100A1, RTRAF, ATP5MG, EMC10, ST14, ATP5F1B, TFAP2A, ERGIC3, SRSF10, SEC22B, RALY, MGST2, TMED9, CD59, ITGB4, TRIM44, NAPRT, HNRNPC, FABP7, SLC4A1AP, MLPH, EEF1G, TFCP2L1, PSMB7, NOP56, GNG5, ROPN1B, RPL36, ARL6IP1, SSB, SON, UBXN4, EVL, COX6A1, NRN1, IL32, BST2, NR2C2AP, ERH, SOX9, SDCBP, DSC2, NUDT8, RPS17, RPL18, DSG2, HSPA8, ZNG1E, UBE2N, IRS2, ARID4B, SEC62, KLF6, PPP1R14A, GPX4, CCND1, MZT2A, ALDOC, DYNLL1, NBL1, WDR1, YIPF4, REXO4, STAT3, EIF5, RPL7A, ZG16B, VGLL4, TUBA1B, GPBP1, ID2, RPL23A, HES1, HNRNPU, APP, LUC7L3, DNAJB1, NONO, METRN, NAP1L1, LSM8, ELF3, SLC35B2, RPL27, UBE2B, MAP7, MRPL18, SELENOT, CXCL16, RPL13, TFF3, SNRPD2, XRN2, MRPL57, RAB10, RND3, EMP2, FUS, TNNT1, PTGDS, HSPH1, ADGRB1, FDCSP, RPL34, CCDC85B, SRSF3, MYO6, UBE2T, CD164, NUPR1, MRAS, RPS28, RPS19, OCIAD1, SIGIRR, FKBP3, NDRG1, CENPW, VMP1, CHMP4B, POLD2, ACTL8, CDKN1A, FBL, NES, CXCR4, CD164L2, DPM1, EZR, TAF7, KLK6, PCF11, STUB1, SMC4, CLDN3, GRPEL1, ACTG2, PTMA, JUP, PSME1, ELP2, SSR2, DDX17, COPS6, PCBP2, ELF5, YWHAE, MRPS23, MDFI, TIMP1, RAB5IF, RHOB, MGP, PDIA6, SNF8, RBIS, TMED4, RPL30, RPL23, ARRDC3, RERG, FRZB, PPP1CB, KRT18, ISG15, RPS6, TACSTD2, TMT1A, TMEM167A, COTL1, BAZ2B, AREG, TMCO1, FOS, GRN, SSR4, H3-3B, HLA-C, SERINC1, NAA10, ATP1B3, TMEM14B, RTN3, BTG2, RPL13A, CHCHD10, LYPD3, NDUFA13, UQCRB, PNISR, NDUFC1, JUNB, EMP1, AZGP1, PRDX6, PGRMC2, ASCL2, CCDC107, SRSF2, NME3, GABARAPL2, MACROH2A1, JUN, FKBP1A, DDX3X, S100A11, H1-10, HSPA1A, ANKH, FLOT1, RPLP2, FNIP1, RAB11A, SCGB2A2, HNRNPH1, PRSS8, TMEM123, TXN, MT-ATP6, KRT14, CALD1, ARF6, HNRNPM, DNAJC7, KTN1, SRSF6, EMG1, DDX5, PPP1CC, TKT, ARPC1B, MMP24OS, SPTSSA, MT-ND5, GADD45G, RPL19, PRDX3, CUTA, SAT1, IFI27L2, EIF6, KDELR2, PAIP1, CLIC1, UBA52, ITM2B, RBMS1, ANAPC11, CARHSP1, RPL5, RPS15, CKB, MTA1, FBP1, TM4SF1, CDC42EP5, SERPINB5, UQCRFS1, KRT8, HLA-A, ARF4, CDKN2A, ATP1B1, TNFSF10, RPL28, PCMT1, HSP90B1, MRPS10, INAFM1, ATP5MJ, PLEKHF2, PHLDA2, UQCR11, RPL10A, PMEPA1, VTCN1, PHGDH, PSMC6, ATP5PF, H2BC21, ANXA1, TMEM14C, RPS27L, LAMTOR2, TMED3, HNRNPA2B1, CITED2, ACTN1, ZFP36L2, LSM3, ZFP36L1, OAZ2, HNRNPA1, TSC22D1, TMED2, RPL4, SYCE1L, HNRNPA0, RAB25, DST, MICOS10, BHLHE40, GTF2A2, RPSA, RPA3, SLPI, RPL37, TTYH1, FABP5, YIPF3, RNF19A, NELFCD, HSP90AB1, DCBLD1, RPL14, EEF1A1, ARL4A, KRT19, RPL7, SRI, RPL27A, NET1, CRABP1
Column: jci-134-164227-s198.xlsx-J2036_MULTI-gene

Paper: PMC11364385 (part 4 of 11)
